Paper: PMC11096310 (part 3 of 3)
Source: Rummagene, which extracts columns of genes from supplementary tables. Genes are given as human symbols even where the study used another organism, and not in the table's order.

Column: 41598_2024_61777_MOESM1_ESM.xlsx-summarized_data-Tarbase
Genes (1429): ABAT ABCC5 ABCD3 ABHD2 ABI2 ACAT1 ACBD5 ACLY ACOT7 ACSL4 ACSL6 ACTB ACTR2 ADAM22 ADAM9 ADD3 ADGRG2 ADNP AFDN AFF4 AFTPH AGGF1 AGO1 AGO2 AGO4 AGPAT5 AHNAK AKAP9 AKR1A1 ALDH18A1 ALDH1A1 ALDOA ALG11 ALMS1 ALPP ALS2 AMFR ANAPC5 ANKRD17 ANKRD26 ANKRD27 ANKRD28 ANKRD46 ANKRD49 ANKRD50 ANLN ANO5 ANP32A ANP32B ANTXR1 ANXA1 ANXA11 AP2A1 AP3B1 AP3M1 AP3S1 APAF1 APC APH1A APOLD1 APPBP2 APPL1 ARCN1 ARF4 ARFGEF1 ARHGAP21 ARHGAP24 ARHGAP32 ARHGAP35 ARHGDIA ARHGDIB ARHGEF12 ARHGEF7 ARID4A ARID4B ARID5B ARIH2 ARL1 ARL14EP ARL2BP ARMC8 ARMCX3 ARRDC3 ASB6 ASH1L ASNS ASPM ASRGL1 ATAD2B ATF2 ATF7IP ATL3 ATMIN ATP11B ATP1B1 ATP2B1 ATP2B4 ATP5MC3 ATP5PO ATP6V1A ATP6V1D ATP6V1G1 ATRX ATXN10 ATXN2L ATXN7L3B AUTS2 AVL9 AXIN1 AXL AZIN1 B2M B3GALNT1 B3GNT5 B4GALT5 BACH1 BAG4 BAG6 BAMBI BASP1 BAZ1B BAZ2B BCAS2 BCAT1 BCCIP BCL11A BCL2 BCL6 BCL7A BDH2 BEX3 BID BIRC3 BIRC5 BLOC1S1 BLOC1S6 BLTP3B BLVRB BMPR2 BNIP2 BOC BOD1 BOD1L1 BRCA1 BRD1 BRD2 BRD7 BRD8 BRMS1L BRWD1 BTBD3 BTBD7 BTF3L4 BTG2 BTRC BUB1 C5orf24 CA5B CALD1 CAND1 CAP1 CAPN2 CAPRIN1 CAPZA1 CASP2 CBFB CBLL1 CBX4 CBX5 CCAR1 CCAR2 CCDC127 CCDC14 CCDC34 CCDC39 CCDC6 CCDC88A CCDC93 CCL20 CCND1 CCND2 CCNG1 CCNG2 CCNH CCNI CCR1 CCR6 CCSER2 CCT5 CCT8 CD164 CD2AP CD38 CD44 CD47 CD83 CDC123 CDC25A CDC42SE1 CDC50A CDC73 CDK11A CDK19 CDK2AP1 CDS1 CDS2 CEBPZ CELF1 CELF2 CEMIP2 CENPQ CEP104 CEP152 CEP170 CEP192 CEP95 CEP97 CERK CERS2 CERS6 CFAP68 CFAP97 CFL1 CHCHD3 CHD9 CHM CHORDC1 CHUK CKAP5 CKB CLCN5 CLDN7 CLIC2 CLIP4 CLNS1A CLOCK CLSPN CLSTN1 CLTC CMBL CMTM6 CNDP2 CNN2 CNOT12 CNOT6 CNOT6L CNTRL COBLL1 COG1 COG5 COL12A1 COL4A1 COL5A2 COL6A3 COLGALT1 COPB2 COPS4 COPS5 COPS6 CORO2A CPEB3 CPNE1 CPNE3 CPS1 CREBRF CRKL CSDE1 CSE1L CSNK1A1 CSNK2A1 CSTB CTDSP2 CTNNB1 CTPS1 CTSC CTTN CUL2 CUL3 CUX1 CXCL10 CXCL3 CXCL8 CYB561D1 CYB5R4 CYBRD1 CYP4V2 DAAM1 DAG1 DAXX DCAF10 DCAF11 DCAF7 DCAF8 DCK DCTN4 DCUN1D3 DDAH1 DDHD2 DDI2 DDR2 DDX1 DDX17 DDX21 DDX39A DDX3X DDX3Y DDX46 DDX50 DEGS1 DEK DENND1B DENND2B DENND4C DENND5A DERL1 DHX30 DHX38 DIAPH1 DICER1 DLAT DLG1 DLX2 DMD DMTF1 DMXL1 DNAAF9 DNM1L DNM2 DOCK1 DOCK10 DOCK11 DOCK2 DOCK3 DOCK4 DOCK5 DOCK6 DOCK7 DOCK8 DOCK9 DPP8 DPYSL2 DSC2 DSE DSP DTX3L DUS2 DUSP10 DUSP16 DUSP5 DUSP8 DXO DYNC1LI2 DYNC2H1 DYRK3 E2F3 ECI2 ECT2 EDC4 EDEM2 EDIL3 EEF1A1 EEIG2 EFCAB7 EFHD2 EFR3A EGFR EGR1 EHD1 EIF1AX EIF2AK3 EIF3B EIF3I EIF3J EIF3L EIF4EBP2 EIF4G1 EIF4G2 EIF4G3 EIF5 EIF5A EIF5B ELOVL4 ELOVL7 EML3 EMSY ENAH ENC1 ENPP2 EPHA2 EPHA4 EPM2A EPRS1 ERAL1 ERF ERG ESR1 ESYT2 ETNK1 EXOC4 EXOC5 EXOC8 EZR F2R FAM20B FAM217B FAM3C FAM53C FAM89A FANCI FAS FASLG FAT3 FAXDC2 FBN1 FBXL17 FBXL2 FBXL3 FBXL5 FBXO11 FBXO3 FBXO46 FERMT2 FGB FHIP2A FICD FIGN FILIP1L FIRRM FIS1 FKBP5 FKTN FLAD1 FLI1 FMC1-LUC7L2 FMR1 FNBP1 FNDC3B FNIP2 FOXK1 FOXM1 FOXN2 FOXN3 FOXO3 FOXP2 FRS2 FSTL1 FUBP1 FUS FXR1 FYN G3BP1 G3BP2 GAB1 GABPA GALNT2 GALNT7 GAN GAPDH GAPVD1 GATA3 GATAD2B GCLC GCN1 GCNA GCNT2 GEM GET3 GID4 GID8 GIGYF1 GIGYF2 GK5 GLCCI1 GLG1 GLS GNAQ GNE GNG12 GOLGA3 GOLGA4 GOLGB1 GPAM GPATCH2 GPD1L GPD2 GPR137B GPR155 GPRC5A GPSM2 GRPEL1 GRPEL2 GRSF1 GSPT1 GSTO2 GTF2A1 GTF2I GTF3C4 GTSF1 H1-4 H1-5 H2AC8 HACD2 HADH HADHA HAPLN1 HAT1 HAUS3 HAX1 HBP1 HDAC1 HDAC2 HDDC3 HDLBP HECTD1 HERPUD2 HFE HGSNAT HIC2 HIP1 HIPK2 HIPK3 HK2 HMGB2 HMGB3 HMGN3 HNRNPA2B1 HNRNPA3 HNRNPK HNRNPU HOXA9 HPS5 HRK HS3ST3B1 HSBP1 HSF2 HSH2D HSP90AB1 HSP90B1 HSPA4 HSPA5 HSPA8 HUWE1 HYCC2 ICAM1 IDI1 IFI44L IFIT1 IGF1R IGF2BP1 IGFBP3 IGFBP5 IL10 IL12A IL1B IL6 IL6ST IMP3 IMPDH2 INPP5K INTS14 IP6K1 IPO11 IPO7 IQCB1 IQGAP1 IRAK4 IREB2 IRF2BPL IRF4 ITFG1 ITGB8 ITPA ITPRID2 ITPRIPL2 ITSN2 IVNS1ABP JADE1 JADE3 JAG1 JMJD1C JMY JPH1 KANSL1L KAT6A KAT7 KBTBD6 KBTBD7 KCTD10 KDM4B KIAA1549 KICS2 KIF21A KIF5B KIF5C KIFAP3 KLF3 KLF5 KLF7 KLF9 KLHL15 KLHL24 KLHL27 KLHL28 KLHL3 KLHL42 KLHL6 KLHL8 KLHL9 KMT2A KMT2C KMT2D KMT5B KNL1 KPNA2 KPNA4 KRIT1 KRT5 KYNU LAMB1 LAMC1 LAMP2 LAMTOR1 LAMTOR5 LAPTM4A LARP1 LARP4 LARS1 LATS1 LCOR LCORL LDAH LDHA LEPROTL1 LGALS14 LGALS8 LIFR LIMA1 LIMCH1 LIMS1 LIN7C LMBR1 LMNB1 LMO4 LNPK LONRF2 LPGAT1 LPIN1 LPP LRRC57 LRRC59 LRRC8B LSG1 LSM3 LSS LTA4H LTN1 LTV1 LURAP1L LYRM2 LYRM7 MACF1 MACROH2A1 MALT1 MAP1S MAP2K3 MAP2K4 MAP2K7 MAP3K1 MAP3K2 MAP3K4 MAP4K2 MAP7 MAPK1 MAPRE1 MARCKSL1 MARK3 MAVS MBNL1 MBTPS2 MCAM MCM3 MCM4 MCM6 MDM2 MDM4 MDN1 ME1 MEAK7 MED13 MED21 MED28 MEF2A MEGF9 MEIS1 MGA MGAT4A MIA3 MIB1 MIDEAS MINDY2 MKNK2 MKRN1 MLXIP MMD MMP9 MOAP1 MON2 MOXD1 MPDZ MRE11 MRFAP1 MRM3 MROH1 MRPL16 MRPL49 MRPS10 MSH2 MSI2 MSL2 MT-ATP6 MT-CO1 MT-CO3 MT-CYB MT-ND2 MT-ND4 MT-ND5 MTARC1 MTERF1 MTMR12 MTMR9 MTPN MUC1 MXD1 MYBBP1A MYC MYCBP2 MYEF2 MYH10 MYH11 MYH9 MYO5A MYO9A NAA25 NAA30 NADK2 NAP1L1 NBEA NBPF1 NBR1 NCAPG NCEH1 NCOA2 NCOA3 NCOA4 NCOR1 NDUFS1 NDUFS5 NEK1 NEK7 NETO2 NF1 NF2 NFAT5 NFE2L1 NFIB NFKBIZ NID2 NIN NIPAL1 NIPBL NKTR NMT1 NOCT NOL4L NOP14 NPTN NR1D2 NR2C2 NR3C1 NRAS NRIP1 NSD2 NSD3 NT5C2 NT5E NUBPL NUCB1 NUCLEOLIN NUDT21 NUFIP2 NUP205 NUP214 NUP58 NUP93 NUSAP1 OGA OGFOD1 OLA1 OSBPL11 OSBPL1A OSBPL3 OSBPL6 OSER1 OSR1 OSTC OTUD6B PABPC1L PABPC3 PAFAH1B1 PAG1 PAIP2 PAK2 PALB2 PALLD PALS1 PAN3 PANK3 PAPOLA PAPPA PAQR3 PARP1 PARP9 PBK PBRM1 PBX1 PCBP1 PCBP2 PCDH17 PCDHA9 PCMT1 PCSK6 PDCD4 PDCD6 PDGFD PDHA2 PDZD8 PEA15 PEBP1 PELI1 PER3 PEX5L PFKFB2 PGAP4 PGK1 PGLS PGM3 PGRMC1 PGRMC2 PHACTR2 PHC3 PHF20 PHF20L1 PHF6 PHIP PHOSPHO2 PHRF1 PHTF1 PI4K2B PI4KA PIAS3 PIGN PIGO PIGX PIK3C2A PIK3R1 PITHD1 PITPNB PITX2 PJA2 PKD2 PKNOX1 PLAG1 PLAGL2 PLAT PLD1 PLEC PLEKHA1 PLEKHA8 PLK1 PLOD3 PLPP1 PLPP3 PLS3 PLXNA2 PM20D2 PNPLA3 POFUT1 POGK POLR1C POLR2A POLR3B POMT1 POP7 PPARA PPFIA4 PPIA PPIF PPM1D PPM1F PPP1R37 PPP1R3B PPP2R1B PPP4R3A PPP6C PRC1 PRDM11 PRDX3 PREPL PRICKLE2 PRKAA2 PRKAB2 PRKCE PRKDC PRLR PROSER1 PRR14L PRRC1 PRRC2C PRRG4 PRRX1 PRXL2A PSMB5 PSMC3 PSMD2 PSRC1 PTAR1 PTBP1 PTBP3 PTEN PTGES2 PTGFR PTGR3 PTK2 PTP4A2 PTPDC1 PTPN13 PTPN14 PTPN21 PTPN3 PTPN4 PTX3 PUM3 PURA PURB PUS7 PWP1 QSER1 QSOX2 RAB11A RAB11FIP2 RAB1A RAB22A RAB27B RAB3GAP2 RAB6A RAB6C RABGAP1 RACK1 RAD23A RAD54L2 RAI14 RALA RALGPS2 RAPGEF1 RAPGEF6 RAPH1 RASEF RASGRP1 RASGRP3 RASSF8 RAVER2 RBM12 RBM12B RBM22 RBM27 RBM7 RBMS1 RBPJ RBSN RC3H2 RCC2 RCN1 RCOR1 RECK REL RERE RESF1 REST REV1 REV3L RFC1 RFFL RFX7 RGS1 RHOB RHOBTB3 RHOQ RIC1 RMND5A RMND5B RNASEL RND3 RNF11 RNF149 RNF168 RNF17 RNF185 RNF213 RNF24 RNF38 RNF4 RNF6 RNGTT ROCK2 RP2 RPL19 RPLP1 RPN1 RPRD2 RPS27A RPS6KA3 RPS7 RPSA RRAGC RRN3 RSF1 RSPRY1 RTF1 RTN4 RUFY3 RXRA RYBP S100A16 SACK1F SACM1L SAFB2 SALL3 SAMD4A SAMD5 SAMD8 SAMSN1 SAR1A SARAF SASH1 SATB1 SAV1 SBNO1 SCAF11 SCD SCO1 SCRN1 SCYL3 SDC2 SEC61A1 SEC63 SEMA5A SENP1 SEPTIN10 SEPTIN11 SERAC1 SERPINB2 SERPINB5 SERPINI1 SESN1 SESTD1 SET SETD1B SETD2 SETX SF3B2 SF3B3 SFT2D2 SFXN1 SGCB SH3BP4 SHTN1 SIKE1 SKA2 SKI SKIDA1 SKIL SKP2 SLAIN2 SLC16A1 SLC16A10 SLC17A5 SLC25A19 SLC25A22 SLC25A43 SLC26A2 SLC2A3 SLC2A4RG SLC31A1 SLC36A1 SLC38A2 SLC39A14 SLC44A1 SLC5A3 SLC6A14 SLC71A1 SLC75A1 SLC7A6 SLC9A6 SLFN11 SLIT2 SLK SLMAP SMAD7 SMARCA2 SMARCD1 SMC1A SMC4 SMC5 SMCHD1 SMG1 SMG8 SMG9 SMIM13 SNAP29 SNAPIN SNIP1 SNN SNRK SNRNP40 SNRNP48 SNRNP70 SNRPD1 SNTB2 SNU13 SNX13 SNX27 SNX29 SNX30 SOCS4 SOCS5 SOCS6 SOD1 SOD2 SOS2 SOWAHC SOX2 SOX9 SP1 SP3 SPART SPATS2L SPC24 SPCS3 SPEN SPG11 SPIN1 SPPL2A SPRY4 SPRYD4 SPTAN1 SPTBN1 SPTLC3 SPTY2D1 SREBF2 SREK1 SREK1IP1 SRGAP1 SRP72 SRPK1 SRPK2 SRRM2 SRSF11 SRSF2 ST6GAL1 STAG2 STAT3 STK38L STMN1 STRBP STRN STXBP5 SUB1 SUGT1 SUMF1 SUN1 SUSD6 SUZ12 SYBU SYNE1 SYNE2 SYPL1 SYT14 TACC1 TADA2A TAF1 TAF5 TANC1 TAOK1 TARBP1 TASL TASOR2 TBCEL TBK1 TBL1XR1 TC2N TCEAL3 TCF4 TDRD1 TECPR2 TEK TENT2 TENT4A TENT5A TENT5C TESK2 TET1 TET3 TEX261 TFDP2 TFRC TGFB2 TGFBI TGFBR1 TGFBR2 TGFBR3 TGFBRAP1 TGOLN2 THBS1 THOC2 THRB TIMP3 TIPARP TIPIN TLCD4 TLK2 TLN1 TLR4 TM4SF18 TM9SF3 TMED10 TMED4 TMEM164 TMEM167B TMEM243 TMEM64 TMOD3 TMPO TMT1B TMX1 TNFAIP3 TNFRSF10B TNFRSF11B TNKS2 TNPO1 TNRC6A TNRC6B TNS1 TNS3 TOMM6 TOMM70 TOP2A TOPORS TOR1AIP2 TP53BP1 TP53BP2 TP53I11 TP63 TPCN2 TPM1 TPRG1L TPT1 TPX2 TRAPPC10 TRAPPC2 TRIAP1 TRIM2 TRIM33 TRIM38 TRIM41 TRIM59 TRIM7 TRIM71 TRIP12 TRPM7 TSC1 TSC22D3 TSEN2 TSHZ3 TSN TSNAX TSPAN2 TSPAN31 TTC1 TTC22 TTC33 TTL TTLL12 TUBB TUBGCP5 TXNIP TXNL1 TXNL4A U2SURP UBA1 UBA6 UBAP2L UBE2D1 UBE2O UBE2Q1 UBE2T UBE2W UBN1 UBR5 UBXN4 UCHL3 UCP2 UGCG UGGT1 UGT8 UHMK1 UNC13B UQCC2 URGCP USP1 USP13 USP15 USP34 USP47 USP7 USP9X UTRN VAPA VARS1 VASH2 VCL VDAC1 VEGFA VEGFC VEZT VIM VLDLR VPS13A VPS13B VPS13C VPS26A VPS36 VPS41 VPS54 VRK3 VWCE WARS1 WASF2 WDR3 WDR47 WDR7 WEE1 WFS1 WNK1 WNK3 WNT5A WWC2 XKR3 XPO7 XRCC5 XRCC6 YAE1 YAP1 YEATS4 YME1L1 YOD1 YTHDC2 YY1 ZBTB1 ZBTB20 ZBTB34 ZBTB38 ZBTB43 ZBTB44 ZBTB47 ZBTB8A ZC3H14 ZC3H4 ZCCHC3 ZDHHC13 ZDHHC7 ZFC3H1 ZFHX3 ZFP36L1 ZFTA ZFYVE16 ZGLP1 ZGRF1 ZKSCAN1 ZMAT3 ZMYM2 ZMYND11 ZNF10 ZNF107 ZNF12 ZNF148 ZNF185 ZNF207 ZNF217 ZNF275 ZNF28 ZNF280D ZNF281 ZNF286A ZNF292 ZNF326 ZNF354C ZNF367 ZNF462 ZNF493 ZNF518A ZNF532 ZNF567 ZNF587 ZNF595 ZNF664 ZNF667 ZNF70 ZNF726 ZNF75D ZNF780B ZNF791 ZNFX1 ZPR1 ZRANB1 ZSCAN30 ZSCAN9 ZSWIM6 ZSWIM8 ZYG11B

Column: 41598_2024_61777_MOESM1_ESM.xlsx-summarized_data-Target_gene_group
Genes (51): ADNP AGO4 ANKRD46 BMPR2 BTG2 CDC25A CNOT6 CREBRF DAG1 DCAF7 EPHA4 FASLG FBXO11 GAB1 GID4 HNRNPU IL12A KLF3 KLHL15 KLHL42 MIA3 MTMR12 NFAT5 NFIB PAN3 PBRM1 PELI1 PIK3R1 PLAG1 PLEKHA1 PPP1R3B RALGPS2 RECK RMND5A RP2 SAMD8 SATB1 SESN1 SKP2 SLC16A10 ST6GAL1 STAG2 STAT3 STRN TESK2 THRB TIMP3 TNPO1 TNRC6B YAP1 ZNF367

Column: 41598_2024_61777_MOESM1_ESM.xlsx-summarized_data-Intersection
Genes (5): FASLG PIK3R1 SLC16A10 STAT3 TNPO1
